Paper: PMC2696471 (part 2 of 2)
Source: Rummagene, which extracts columns of genes from supplementary tables. Genes are given as human symbols even where the study used another organism, and not in the table's order.

Column: 1471-2164-10-223-S3.xls-Sheet1-Gene_Symbol
Caption: for qPCR validation and their corresponding primer sequences are available online (see Additional file **3**)  Additional File 3The information of genomic loci and primers for qPCR and bisulfite clone sequencing. This file provides the information of genomic loci that are selected for the validation of MMSDK using qPCR and bisulfite clone sequencing, as well as the sequences of the primers of qPCR and bisulfite clone sequencing  Click here for file
Genes (11): CXCR4, ADAMTS9, POLR2B, SYT10, BCAS1, SHB, SPSB4, THEM6, G3BP1, ATXN7, MBD6

Column: 1471-2164-10-223-S10.xls-Sheet1-Gene_Symbol
Caption: are available in Fig 3 Additional file 5, Additional file 9 and Additional file **10**  Additional File 10The genes show preferential expression in MDA-MB-231. This file display all genes that express preferentially in MDA-MB-231  Click here for file
Genes (1151): SWAP70, WNT5B, ZNF532, RCN1, PTCH1, SAA1, ANGPTL2, FSTL1, PGM2L1, SMARCA1, FLRT2, CXADR, SLC37A2, CD74, DEPDC7, CNIH3, PLSCR4, LRRC34, TNFAIP3, LIMA1, LGALS8, NFE2L2, NOG, MID1, COL4A2, VSIR, EREG, CST6, SLC35F3, CCND2, ABCC4, RNASE4, ARHGDIB, DYRK3, PARP3, RAI14, KCTD6, SPOCK3, PPARA, LRRC8C, PLAUR, SSX1, F2RL2, OPN1SW, UACA, PLAG1, ZNF470, SOX9, IL6ST, UTP25, IL17RD, TMEM200B, HPSE, ADM, ZC3H12C, HPCAL1, IL24, SEC24D, VIM, MDFIC, IGFBP3, SERPINE1, BTN3A1, RNASEH2B, ACOT9, OPTN, FPR1, PLAT, GLIPR1, CTSS, TCF4, AP1M1, PSMD11, TMBIM1, TSPAN2, IL7, RGS4, LAPTM5, CXCL1, IKBIP, AASS, COL6A3, GPSM3, TNFRSF11B, TMED5, MT1M, PSMB8, HSPG2, KHDC1, AK2, PTN, ECHDC3, ADD3, ECI2, TNFAIP8, GNE, SORBS2, CTDSPL, CCNJL, RNF217, FKBP7, C6orf52, CAMK2D, DPF3, EVC, CLIP4, PNMA2, DKK3, TFPI2, CDA, SFRP1, OAS2, THBD, ANTXR2, ANTXR1, AOX1, MED14, STARD4, PRSS3, ABHD14A, DOCK2, DISP2, LRRC2, BTN3A3, PTGES, ENPP1, SHOX2, PYGL, CERK, FLNC, QTGAL, ETV5, ANKRD37, TTLL7, LIFR, GALNT5, GSTA4, NDP, TBC1D4, CA13, JUN, LRRC20, USP47, CCDC69, TNS3, RAD50, DGLUCY, DOCK9, TINAGL1, NCF2, AFF3, GMPR, SLFN12, FYN, CCDC82, CST2, CRYBG3, CHST2, PTK7, TIMP3, PIK3CD, SNAI2, BBS7, GLRB, F3, TMEM25, INPP1, ODAD2, CFB, DSEL, TNFRSF10D, NOX5, PSME3, PGF, SNAP91, LAMA4, NECAP2, DCBLD2, RGS2, TNFRSF19, MFSD2A, FOSL1, TCEAL9, SIGMAR1, RBM7, ADAM8, MT1G, ZNF804A, AK1, DUSP5, SCN5A, VSTM2L, CORO1C, CST4, RECK, TFCP2, ARHGEF18, COP1, IFT25, APOL3, CHST11, NR2F1, NRP2, SH3RF3, COL13A1, TNFSF10, HS3ST1, IGF2BP3, ZFHX4, HEG1, SPAG16, SFXN3, TPP2, ZNF22, LETM2, LPIN2, ATL1, ADAMTSL1, ARHGAP22, CUL4B, MYLK, DLC1, NHS, MET, DNER, PXK, PCSK5, ETV4, CHIC2, MAP1B, G0S2, ABHD6, SLC4A4, NDFIP2, DBNDD2, MITF, LIF, MAOA, CD14, GNG12, APBB1IP, LY96, PINK1, GNA15, HLA-DPA1, PLEK2, ARAP3, PLCL2, NAGS, MAGEA6, PGK1, PSPH, EVI2B, ZFAND4, SEC61A2, KPNB1, CLIC4, ZEB1, DUSP1, BDNF, SLC2A3, LARP6, ATP10A, RNF128, EXTL2, CXCL3, CPVL, GBP1, PDE4D, S100A4, GFPT2, PDLIM4, BIN1, AKR1B1, ASB9, CDIP1, BMP4, CSF2, AGTPBP1, CALB2, TDRP, ZNF426, LSP1, LIX1L, HSD11B1, SACS, RAC2, ADAMTS6, PPP1R18, ZNF506, FNDC3B, CDCA7L, MAGEC1, BCL2L1, MARK1, IGFBP7, RMDN2, WWTR1, ST6GAL1, GSDMD, RNF182, ARSL, COL8A1, TMEM255B, PDGFD, STEAP2, LRRIQ3, PAK6, FAM13A, MKX, PHC2, IFI16, MEF2C, KIFC3, CCSER2, CAST, B4GALT6, FGF5, ATP10D, RHOJ, PDCD6IP, ASXL1, CXCR4, CLMP, TSPAN8, ZNF439, HYI, PLA2G4A, TUT4, POGLUT3, SLC12A4, EHD2, ARHGAP5, COL1A2, BANK1, GAS6, FMO3, PYGO1, NLRP3, ANKRD29, DAPK1, ZBTB20, TMEM171, MBP, SH3RF2, ERAP2, INTS7, RGMB, PRRT3, TNFSF18, MYEOV, PTPN22, C1GALT1, CD82, PDGFC, EXT1, GNAI1, LRP12, PLPP4, WDR5B, CTBS, SAT2, PTGS2, PAG1, PRSS12, GSTP1, SLC7A11, TGFBR2, OSR1, P3H2, IFIT1, TRIB2, ADGRL2, ZFYVE28, P3H1, FSCN1, APOBEC3G, FST, TRIM6, S100A2, SPTLC3, CD55, LIPH, NMT2, CLCN4, FCGRT, ICAM2, TMEM71, RAB34, NIBAN1, TK2, FAT3, WNT5A, YOD1, EEF1A1, PPP2R1B, TAF8, CD274, RFTN1, IPO5, PSAT1, NFIA, NXN, CDC42EP3, NREP, POLH, SLITRK5, SERPINE2, PM20D2, EPHB2, PEG10, MICU3, ATP9B, GJA1, FAT4, CD44, ITGA5, LGALS3BP, NDRG1, ARL4D, AGPAT4, CAVIN1, TMEM74, SRPX, IL7R, NEDD4L, ITGA2, APOL1, GBP3, EPHX4, BDH2, CEP170, AIM2, DDX52, RANGRF, PLXNA2, NFIX, CYBRD1, RGL1, NPAS2, CACHD1, RP2, PDE8B, EVA1C, SPRY2, PDE4B, PIGK, MMP24, ERRFI1, ECM1, PRICKLE1, CSF2RA, USP44, LPXN, MCAM, LY75, AMDHD1, CPA4, ARSJ, DOCK4, RIMS2, ANOS1, ZNF44, KCNAB1, MYCT1, ZNF559, RCAN1, ARG2, TRAM2, EDIL3, UPP1, IL1RAPL1, DAB2, ZFP28, HYCC1, NANOS1, LOXL4, OAF, RIN2, MERTK, SMIM7, ERCC1, SMCO4, CLEC2B, IGFBPL1, EHF, SMU1, BCAT1, RPL41, BATF3, CSGALNACT2, HNRNPD, FUT1, PRNP, UBR4, SLC44A5, SLC38A4, IDS, SH2B3, COXFA4L3, FAM9B, SEMA6D, MSN, PDZD2, TACC1, SH3PXD2A, DDAH1, AXL, PDE10A, PLAC8, NOL7, FAM171A1, DST, RAB8B, ESAM, PRKD3, PLAAT1, COL4A1, ELK3, CASP1, ZSCAN16, TGFB2, PDE1C, GSTT2, GCNT2, QSOX1, ZEB2, STRIP2, SLC20A1, GSDME, HRH1, EFEMP1, GRB10, CCDC8, NR3C1, CLIC6, CTNNAL1, GEM, CD68, PDLIM3, MRPL35, UNC13D, ROBO3, VEGFA, DIS3, NRK, IFNLR1, STEAP3, TCEAL8, DAW1, MICB, NMU, HSD17B11, TLR1, ARHGAP42, SYNE3, SLAIN2, CYLD, EDNRB, LDHB, TFEB, MYL9, PLS3, XAF1, EPHA2, WDR35, CAV1, KLHL41, KCTD14, BRD7, AMPD3, IFI35, HHIP, IL18, LMO7, CHST3, ALDH3B1, WNK3, RABEPK, PPM1F, DDA1, IGFBP1, TAF9B, ARHGAP23, LEF1, EGFR, GNG11, PGM1, SH3KBP1, SLCO4A1, PLAU, MED17, RAB9B, MPP1, NALCN, IFI44, TRIP10, ENO2, PHYHD1, CREB3L1, VEGFC, WLS, THBS1, NLGN1, ZNF175, SLIT2, PHF7, TICAM2, FOXA2, NNT, VSNL1, MT1H, CARD6, ATP5MC3, ZNF608, CLGN, MAFF, POPDC3, PLCE1, S100A5, IGFBP6, HMGA2, MMD, RCSD1, ZFPM2, POU2F2, DENND2A, CLEC3B, FJX1, NDRG3, CMTM7, OTUB2, MAGEA3, MAGEC2, CPNE8, PXDC1, IL11, CAPG, MAP3K7CL, SPOCD1, TOX2, ANKRD13C, SYNC, SH3BGRL3, KHDRBS3, IRAK3, ABHD8, MOCS1, DZIP1, PEX6, TFPI, IRX1, SIAE, TGFA, CYP39A1, CXCL8, ZDHHC2, HLA-B, ZBTB18, NEGR1, ELP5, BEND7, LZTFL1, E2F7, HLA-DRB4, ELL2, ZNF215, KLC1, IMPA1, NIPAL3, NRP1, CDC42BPA, SPANXC, CRLF3, FXYD5, MALT1, TMEM92, LOXL2, CCDC50, OSBPL3, XAB2, MCTP1, KLF2, NEXN, RBMS3, SATB1, CHRDL1, CAV2, PCDH18, EMILIN2, HOXD4, CAPN2, DISC1, LAYN, IL31RA, BIRC3, SYN2, SLC35G2, TNFRSF1B, TNFSF15, ICAM1, CNPY3, LCTL, TBC1D7, GBE1, EPHA5, SAMD9, MAMDC2, TLDC2, RAB11FIP5, ENC1, TMEM38A, PTPRM, CALD1, CCDC88A, CCN1, CENPV, TXK, CEP57, NCEH1, NINJ2, TAP2, GLIS3, EMP3, STK17A, UROD, RND3, ZMYM6, SLC22A3, TUBB6, NKX3-1, CDH4, PGBD1, CDKN1C, FZD2, STARD3NL, LAMC2, LEPR, SLFN13, SYDE1, AFMID, ITPRIP, MT1E, KIRREL1, MT1F, BST2, PMAIP1, CNKSR3, HDAC9, SDHAF3, TNC, ST3GAL6, MAMLD1, ITGB8, BCAR3, NABP1, MPP4, HOXD1, FOSL2, ANLN, SYNM, MSRB3, IL15RA, XDH, HBEGF, AKAP12, PLD5, EML2, HLA-DMA, TMEM45A, HLA-E, SPRY1, ERAP1, ADRB2, SERPINB9, ROR1, PDE7B, TP53INP2, FMNL2, AJUBA, TMCC3, CSF1, BMP2K, SRPX2, CHN2, IFIT3, BMAL2, TAS2R14, TNFRSF10B, SCHIP1, PAPPA, GPX1, IQGAP2, NNMT, SERPINB1, LAMB1, TGFBR3, FOXF2, SLC36A4, CCDC68, ACSL4, TMEM156, GASK1A, TGFB1I1, SRI, GSPT2, GNB4, SEMA3A, KLHL4, LIPG, HLA-DRA, MELTF, UGT8, ZNF655, FBXO28, ZFP82, CYP2U1, COL5A1, FRMD5, PALM2AKAP2, TIAM2, DUSP6, APOBEC3B, IFI27, CELF2, TCEA3, MMP1, HMGA1, EMC1, ADORA2B, S100A3, EFHD2, CDK6, WT1, AHR, PRSS2, CAMK4, CEMIP, ADAMTS1, RASSF4, P2RX5, CREB5, CFAP300, KRTAP2-1, PHLDA1, EVI2A, SNAPC1, RAB38, CRIM1, F2R, TPGS2, GLRX, MOXD1, CDKN2D, ICAM4, COLGALT2, IRF1, NTN4, ZNF649, TOX, SLCO1B3, TIMM22, ABLIM3, DPYSL2, GPR17, EMP1, CAPN11, DPY19L1, ANXA1, PEAR1, AP1S2, ETS1, TNFRSF21, SPTBN1, BBS9, CLIP2, TSPO, TMEM217, SACK1A, IGF2BP2, VIPR1, RNF144B, WIPF1, SNX25, CD40, SGCE, ALDH2, ZC4H2, PDE4A, CTSC, TSPAN5, CAVIN3, TM4SF1, CSRP2, TBXAS1, IL15, ZNF502, IL11RA, HLA-C, GABARAPL1, H2AZ2, PAX8, MAPRE2, TRAK1, GPR161, PDP1, MCUR1, PPARD, NRG1, SERPINI1, C9orf72, ANK2, ITGA3, TGM2, SH3TC2, MTBP, ACSL5, ATXN10, FBXO43, ETV1, B3GNT7, CD59, GRK5, ADGRD1, FAM135A, HTR7, SNTB1, ZNF347, C9orf40, CNN3, IFIT2, TRIM22, ENTPD3, MT2A, NT5E, LAMB3, SLC43A3, INPP5F, SANBR, ELMOD1, TIMP4, SLAMF7, CDH11, DEGS1, LY6K, DPYD, CYTH3, SERTAD2, CCDC106, CCN2, NGF, ADGRF5, ADGRE1, CAVIN2, MICAL2, BTN2A1, IRAK2, DMD, MT1X, GADD45A, CST1, SLC40A1, FHOD3, WWC2, APP, ELAVL1, ME3, MILR1, GBP2, ARHGAP18, OGFRL1, CXCL2, ZCCHC24, SPRED1, CD302, MYRF, RRP8, RGCC, SOHLH2, CNGA1, FGFR1, UAP1, SERINC2, CCDC190, SLC16A3, DYRK4, KDR, ITGBL1, KLHL29, TCF12, CTH, MSANTD4, TLCD4, NR3C2, FHL2, EPB41L2, HLA-DPB1, NGFR, DSE, ASB1, SPMIP4, ANKRD1, DEF6, NAV1, PIP4P2, SAMD9L, SUSD5, RGS20, DDX49, PLXNC1, PTGR1, MECOM, B3GNT5, ITGA6, DIAPH3, MFGE8, ZNF521, APLF, MORC4, REXO2, IGDCC4, CASP4, IL6, TRIM38, NMNAT2, ANXA10, TPST2, CEP128, C4BPB, TRDMT1, AFDN, ARHGAP29, NFE2L3, CTSZ, AKT3, TLR4, NAP1L1, ANKRD28, NAV3, KCTD12, TNFAIP2, RGS7, BTG3, UBASH3B, SLC25A37, CAB39L, S100A6, CD163L1, MAPK13, NAP1L5, EVI5, FRMD6, PTPN14, FGF1, PPARGC1A, STAMBPL1, IFIT5, CDCP1, JAG1, PSMB9, PRKCA, ANKFN1, SERPIND1, NECTIN3, PLPP3, COTL1, PAQR5, MXRA7, FBXL7, PLAAT4, CCBE1, FLT3LG, PELO, ADAM19, VSTM1, KLF12, ROBO4, PLIN2, AK5, SMURF2, STK40, PELI2, RIGI, UBE2L6, KISS1, PCSK9, HOXD3, PDE11A, DNMBP, CNTN1, PDLIM5, PPP1R15A, MTCL1, CFH, HERC5, NLRP1, ARL4C, FAM107B, ARHGAP31, EPDR1, APOL6, ZFP37, PRDM5, PPP4R2, EIF1, RLIG1, DUSP4, CFL2, PTX3, LOX, STAC, ITM2C, SIPA1, TLR3, ADGRF1, TBC1D8B, SP140, HTRA1, IRS2, HAS2, CORO2B, CH25H, FOXP2, PHLDB2, KLHL15, MXRA8, DNAJB4, FMNL1, HNRNPU, PROCR, ODF2L, MAML2, FBXL13, MSLN, CENPF, F2RL1, VGLL3, NAP1L3, CCDC80, BTN3A2, SP100, FOXQ1, FANCE, LHFPL6, AGPS, KCNQ5, BAG2, TIMP2, STEAP1, APAF1, FBN1

Column: 1471-2164-10-223-S10.xls-Sheet1-Ensembl
Genes (1030): CSF2RA, CSRP2, KLHL4, TMEM38A, LPIN2, TGFB2, IMPA1, CAV1, MITF, SLK, NAP1L1, CCDC68, FOXF2, SAA1, CCDC80, IGDCC4, RAB38, IL18, IL1RAPL1, TXK, PSPH, ZNF215, PPARA, TRIM6, CRIM1, NR2F1, ELP5, BIRC3, BDNF, SLC7A11, MAP7D3, GBP2, GLRB, AGPS, PIK3CD, C9orf40, ADGRF5, NMNAT2, ARL4C, NPAS2, RGS20, FLRT2, NR3C2, INPP5F, PCDH18, CNKSR2, VEGFC, SLCO4A1, TIMP4, PITPNM3, ARHGAP18, CAVIN2, IRF1, APOBEC3B, SAT2, SIGMAR1, TNFSF15, STEAP2, CLIC6, RANGRF, TCEAL8, PRICKLE1, JAZF1, TRIB2, PLAAT4, FAM9B, FOXQ1, IL6ST, SOX9, AJUBA, WDR35, DDA1, HSD11B1, CLIP2, TTLL7, CAPG, NEDD4L, SLC36A4, RFTN1, REXO2, FAM229B, CYBRD1, B4GALT6, ANOS1, SH3BGRL3, ENOX1, SNAPC1, LRRC2, HHIP, AKAP12, MARK1, CEP57, COL4A2, C1GALT1, COL13A1, P2RX5, ZNF502, SLC40A1, SLC44A5, ODAD2, ANKRD37, EPB41L2, SMU1, ELL2, ANTXR2, PTGS2, PRR16, SLC38A4, SERPINB1, AMPD3, C9orf72, FGF1, RIN2, NANOS1, TRAK1, MMD, BCAR3, CORO2B, HIVEP3, S100A4, UGT8, PARP3, CD59, TBXAS1, S100A3, CTSZ, ELMOD1, TIMM22, EVI5, GPAT3, MSLN, PLD5, EDIL3, ATXN10, FMNL1, LIPH, TMEM171, CCNJL, TLR4, GSPT2, CST6, ARAP3, GADD45A, CYLD, MKX, LOX, TCF4, STK17A, CCDC69, ADGRF1, MYCT1, GSTP1, RADX, SERPIND1, PYGL, PDGFD, LPXN, VEGFA, ETV4, UTP25, SORBS2, AFAP1L1, GNG12, GCLM, TIMP2, DZIP1, UROD, PGBD1, HS3ST1, RGMB, MT1E, MSN, GFPT2, EPHA2, TRAM2, PLPP4, CAPN11, FOXA2, TGFBR3, GPR17, RNF145, ANKRD28, CST2, BCL2L1, F2RL2, OPTN, GPR161, TNFSF18, FAM107B, RASAL2, WT1, EGFR, KHDRBS3, CNN3, TIMP3, CPVL, IL7, PIP4P2, SRPX2, CFAP300, SAMD5, ZNF521, CSGALNACT2, RCAN3, CSF1, CH25H, NALCN, FYN, STARD3NL, NINJ2, LETM2, PRKD3, SERPINE1, NLRP3, ENPP1, ENC1, SCN5A, GALNT5, ZFHX4, WNK3, H2AZ2, MAP1B, IFIT2, CEMIP, HRH1, CHRDL1, GBP1, KLF12, MAMLD1, FAM13A, MORC4, ST3GAL6, PCSK9, PABIR3, ZFP37, APCDD1L, UAP1, PALM2AKAP2, CASP1, SUSD5, GEM, EVA1C, NIPAL3, HBEGF, IGF2BP3, CREB3L1, NHS, HNRNPD, AK2, NAV1, SRI, SPOCK3, FMO3, LRRC8C, NFIX, CSF2, TBC1D8B, NFIA, CDKN1C, RIGI, SPRY2, PLRG1, CELF2, OTUB2, IFI35, SPANXC, BICC1, DNAJB4, VSNL1, MMP1, EVI2A, ZNF175, STAC, ANTXR1, PGM1, EMP3, IFI44, MOXD1, ARHGAP22, ENTPD3, PAG1, MAMDC2, TNFRSF1B, TLR1, PGM2L1, CCN3, PLIN2, PTCH1, MED17, CTH, COL4A1, CDKN2D, CCDC82, TMEM71, MYEOV, ADAMTSL1, CTSS, STARD4, AIM2, SH3RF2, OSR1, FRMD6, CDA, NIBAN1, COL8A1, USP47, SYS1, SLC4A4, CLIP4, MT1H, GRK5, TNFRSF10B, USP44, RND3, SNTB1, LIMA1, EFEMP1, MOCS2, LOXL2, RGL1, ESAM, MXRA8, MT1X, AOX1, TOX2, GSDME, IFI16, TSPAN5, AXL, PINK1, TSPO, FBN1, EVA1A, UACA, GNE, TMEM163, SPRED1, HLX, ANKRD29, KLHL15, NGF, NCEH1, PDE10A, TMED5, CNKSR3, AKT3, KISS1, CST1, AKR1B1, NCF2, AMDHD1, LARP6, SLC20A1, CDH11, QTGAL, ZEB1, RAI14, ZNF439, UNC13D, SEPTIN10, PDE1C, DISC1, CCDC88A, PROCR, CENPV, SLC25A37, TFPI2, ZC4H2, IL11RA, DIS3, TLCD4, AK5, PTX3, IFFO2, HYCC1, SLC35G2, ASXL1, PEX6, CD74, CXCL8, FAM135A, FLNC, ITPRIP, CCDC9B, ZEB2, MARCHF3, PRSS3, B3GNT5, ZCCHC24, TOX, CCRL2, MET, DENND2A, MYRF, PTGES, LIMCH1, PHLDB2, MYLK, PLAC8, IFNLR1, GSTA4, ZNF470, MICAL2, ICAM4, UBASH3B, RCAN1, ZFP82, FHOD3, IGFBP1, RLIG1, NTN4, NRG1, SPMIP4, PPP2R1B, SMCO4, EHBP1L1, CD14, CDC42BPA, FHL2, MFGE8, SLC12A4, HTRA1, CCN2, VIM, TM4SF1, BBS7, HLA-E, LIF, FER, IRS2, ARG2, C11orf96, STK40, AZIN2, SNAI2, SRPX, MAP3K7CL, PMAIP1, ZNF655, MAOA, EFHD2, SPOCD1, DOCK9, ARHGAP5, RP2, RGCC, CLMP, GABARAPL1, DNER, SOHLH2, CD44, DEPDC1, BTN3A2, TGM2, SEPTIN6, MALT1, ZFAND4, RNF182, ABHD8, MAGEC1, TMED7, MDFIC, MT1G, BDH2, CAVIN3, DKK3, TNC, IQGAP2, FPR1, TMBIM1, MRPL35, EHD2, TACC1, CAST, CPA4, EMP1, SERINC2, TRIP10, JUN, ZNF518B, GNB4, TRIM22, MT1F, TMEM92, CPED1, KCTD6, SERTAD2, MTCL1, ARHGEF40, CEP170, PHF7, PSMD11, RHOJ, FRMD5, IFIT5, PLCL2, TNFRSF11B, F2RL1, DPYD, ARSL, KCTD14, RAB34, MAPK13, IFIT1, PXDC1, FKBP7, YOD1, ZFP28, CASP4, PRKCA, NDRG3, MECOM, IRAK3, PPARGC1A, DISP2, HNRNPU, NMT2, LIPG, HPCAL1, CLEC3B, CST4, SPTBN1, ZNF22, TUT4, FNDC3B, SSX1, ARHGAP27, NDFIP2, CORO1C, JAG1, THBS1, HMGA2, SH3GLB1, PHC2, SLAMF7, APAF1, TFPI, DMD, PLA2G4A, HERC5, SWAP70, ABLIM3, INPP1, GCNT2, APLF, IL11, COXFA4L3, DDAH1, IL31RA, NMU, STAMBPL1, CERK, SLC2A3, CHIC2, FGFR1, C4BPB, IGF2BP2, HPSE, ATP10A, CAPN2, TFEB, PRSS1, XDH, DLC1, UBE2L6, ROBO4, SEMA6D, E2F7, PDCD6IP, S100A5, XAB2, POGLUT3, ARHGAP29, CDC42EP3, IDS, CNIH3, CFH, DST, TBC1D4, ALDH2, CLCN4, MAPRE2, LRRC20, TCEA3, CYP39A1, HOXD1, SPRY4, LOXL4, BST2, CDH4, CEP97, PDLIM3, SACK1A, NRP1, CXCR4, ACSL4, SLC16A3, RRP8, KLHL29, UPP1, EPHB2, GRB10, KIFC3, PRNP, PDP1, LGALS8, TSPAN2, ZBTB18, ANXA1, WIPF1, SH3PXD2A, FBXO28, AGTPBP1, RAB11FIP5, AK4, POPDC3, CYP2U1, SLCO1B3, SLITRK5, TGFBR2, ANKFN1, IFIT3, ANKRD1, LAMC2, AASS, LAMB1, PLPP3, ADAM19, TP53INP2, WWC2, ABHD6, FSTL1, ADD3, CD163L1, CCND2, PPP1R15A, INTS7, SLIT2, QSOX1, DEPDC7, TPP2, PTPN14, PSME3, MED14, FMNL2, VIPR1, GNAI1, ZNF608, ECM1, SYDE1, CA13, ANGPTL2, IPO5, MELTF, IRX1, LY6K, GPAT2, NAP1L3, DUSP4, TGFB1I1, NNMT, HTR7, COLGALT2, EXT1, KDR, ZNF426, RNF217, ADAM8, FXYD5, ETV1, DCBLD2, DPY19L1, DUSP6, IL6, ITGA5, PRKAA2, CTBS, HS3ST3B1, TRIM38, NABP1, ATP9B, IGFBP7, ICAM2, POU2F2, DSEL, ICAM1, FGF5, LY96, CTNNAL1, ANXA10, DAW1, SERPINE2, MID1, LEF1, ARHGEF18, PDE8B, NDP, RCSD1, IL15, IL7R, SANBR, PTPN22, DGLUCY, TNFAIP2, WLS, NKX3-1, ECI2, ASB9, SATB1, SEMA3A, DNMBP, CTDSPL, ITGA6, COL1A2, PDZD8, ROR1, KIRREL1, RIMS2, ADRB2, LDHB, SLC43A3, LZTFL1, TOR4A, RNASEH2B, GNG11, SFRP1, ABCC4, ODF2L, TRIM27, PDZD2, PDE4A, ATP10D, PCSK5, MYL9, ADGRL2, BTN3A3, EREG, PLAU, APOL3, ME3, SAMD9L, IGFBP3, DDX60, TSPAN8, LPAR1, HMGA1, SLFN13, RAC2, BIN1, CARD16, PNMA8A, MFSD2A, GLIPR1, FAM133A, BANK1, DOCK2, MERTK, SH3KBP1, OSBPL3, GMPR, S100A6, RGS2, CRYBG3, PLCE1, EXTL2, WNT5B, EVC, MAGEC2, PPARD, PDGFC, PLAG1, TFCP2, FANCE, DYRK4, TNFSF10, ENO2, PDLIM4, MSANTD4, CCN1, EDNRB, FOSL2, FST, MEF2C, SMARCA1, GJA1, ADM, ARHGAP31, DPYSL2, SFXN3, SAMD9, PLEK2, TINAGL1, SYNC, DEGS1, MARCHF4, GLIS3, PAPPA, APOBEC3F, RECK, TRDMT1, BMP4, LRRC34, NECAP2, FAT3, CXADR, SERPINB9, MPP4, LAMB3, EMC1, CXCL2, F2R, KCNQ5, DAB2, MPP1, OAF, PDLIM5, ZNF532, EVI2B, PID1, LHFPL6, CNGA1, MCAM, SLC35F3, FOSL1, MAFF, SNAP91, TRERF1, TPST2, DUSP5, FBXL13, ITM2C, ADAMTS6, RNF128, GAS6, ATF6, P3H1, CHST11, MT2A, FZD2, THBD, NAGS, SDHAF3, HOXD3, GLRX, CLEC2B, AP1M1, TLR3, CPNE8, NEGR1, IFT25, CDK6, STING1, PEAR1, SLC22A3, DUSP1, EHF, RASSF4, TENM1, LMO7, TMEM45A, AGPAT4, SOAT1, C6orf52, SGMS2, CLGN, HSPG2, PHLDA1, CACHD1, BTG3, ADAMTS1, DENND5B, IKBIP, SPRY1, ITGBL1, TMEM156, PPM1F, TNFRSF19, SLC37A2, PM20D2, BTN3A1, ZC3H12C, TNFRSF21, COL6A3, SNX25, CYTH3, ELK3, ERAP2, CCDC190, NGFR, CREB5, IFI27, KCTD12, CLIC4, CAMK4, LEPR, DEF6, GBP3, TCEAL9, ANLN, MXRA7, BTN2A1, CHST2, NUDT5, GBE1, SRGN, ATL1, CD55, CXCL3, PELI2, CD274, RAB8B, BAG2, RGS4, ADGRE5, CD68, CCSER2, RGS7, CCDC106, LONRF3, CFL2, TMCC3, CAVIN4, BCAT1, IGFBP6, COTL1, RAB9B, LIFR, CHST3, BBS9, UBR4, ERRFI1, VSIR, FAM171A1, EEF1A1, GNA15, STEAP3, COL5A1, GSDMD, CDCA7L, HYI, XAF1, PHYHD1, APBB1IP, PDE7B, ZNF649, RBMS3, CUL4B, CD40, S100A2, RNF144B, P3H2, PLXNA2, NEXN, NRK, LGALS3BP, FJX1, MOCS1, NFE2L3, HEG1, CARD6, BATF3, DSE, DYRK3, KLF2, IL15RA, PGK1, AFF3, NAV3, ACOT9, ZMYM6, TNFRSF10D, EPHX4, TIAM2, TNS3, TMEM217, LAMA4, NDRG1, ANKRD13C, CMTM7, PTN, STEAP1, CALD1, ACSL5, SERPINI1, ALDH3B1, ST6GAL1, CAV2, PSAT1, PLS3, EMILIN2, PIGK, ADORA2B, PLAAT1, DAPK1, MAML2, SP140, ARL4D, AP1S2, TMEM74, SP100, MSRB3, LRP12, ETS1, G0S2, VSTM2L, ANK2, EPDR1, PLAT, OGFRL1, CALB2, IL24, PAQR5, ARHGDIB, HSD17B11, PLAUR, SGCE, CDCP1, NR3C1, SEPTIN8, CTSC, FCGRT, TNFAIP3, IRAK2, NT5E, TGFA, MICU3, NXN, LAPTM5, TMEM25, FSCN1
